Paper: PMC10037041
Source: Rummagene, which extracts columns of genes from supplementary tables. Genes are given as human symbols even where the study used another organism, and not in the table's order.

Column: main.nxml--Abbreviation
Caption: S1 and S2, respectively. Protein name abbreviations used in the manuscript are presented in **Table 1**  Protein names abbreviated in the manuscriptANGCASP-8CCL18CCL23CD5CFHR5CNDP1COL18A1FASLGGZMAGZMBGZMHIGFBP-2ITGB2KLDR1MMP7NOS3PDGF subunit BRARRES2SAA4SCGB3A2ST6AL1TRTR-AP
Genes (18): SAA4 CCL18 SCGB3A2 CNDP1 ANG COL18A1 TRRAP GZMA GZMB ITGB2 CD5 CCL23 GZMH FASLG MMP7 NOS3 RARRES2 CFHR5

Column: mmc1.docx-0-Assay; mmc1.docx-2-Assay; mmc1.docx-3-Assay
Caption: Supplementary Tables S1–S5
Genes (229): CHI3L1 CST3 EGF CPA1 CCL8 DCN CXCL13 CD40 ANPEP IL1R1 IL6 PRSS2 ANGPTL3 SOD1 CD40LG IL7 FASLG APOM CHL1 PDCD1LG2 GZMB PTPRS MEPE QPCT TNFSF12 TEK PI3 F11 PLXNB2 IL15 IL12RB1 CXCL8 CD163 IL18 TGFBI PDCD1 CRTAC1 CXCL1 LILRB1 VEGFA FCGR3B CD4 TNFRSF11B FCN2 MET CSF1 CA9 TNFRSF1A CCL15 GDF15 CCL24 COL18A1 COMP CCL13 PGLYRP1 SPARCL1 C2 NCR1 CHIT1 ST6GAL1 TNFRSF4 TNFRSF1B FCGR2A VCAM1 LILRB2 SELL ICOSLG CXCL9 CCL19 MMP3 TNFRSF10C ICAM1 IL10 CTSZ TCN2 LTBR UMOD DPP4 CD5 MB CASP3 PGF IL17RA CXCL16 GZMH HGF C1QTNF1 CCL17 ANGPT2 IL7R VWF CD27 TNFRSF12A ICAM3 CCL16 PON3 PECAM1 NOTCH1 HSPG2 NOS3 PRTN3 SELE CD8A AZU1 CES1 NID1 RARRES2 SFTPD CCL3 TNFSF14 SERPINA5 TIE1 CNTN1 IL1R2 GRN TNFRSF9 SPP1 CA4 TIMP4 PTN TFF3 CXCL5 NRP1 IGFBP7 CCL7 CCL18 CPB1 LAG3 TNF LCN2 COL1A1 CD59 ALCAM TREML2 ANGPT1 F7 MMP7 MEGF9 KLK6 TFPI CCL4 SCGB3A2 GP1BA CD46 CNDP1 TNXB RETN MMP2 CA3 IGFBP3 TIMP1 PLAT CD244 LYVE1 CD274 TNFSF10 CCL20 CA1 PROC PLTP OSMR TGFBR3 MPO CD83 SELP TRRAP NCAM1 EPHB4 PCSK9 GZMA THBS4 ENG MFAP5 CSTB SAA4 IGFBP1 EFEMP1 KLRD1 PAM FABP4 CCL14 HMOX1 PCOLCE TNFRSF21 CR2 VASN ITGB2 MBL2 FAS ADA CCL5 IGFBP6 TIMD4 CCL23 CX3CL1 LAMP3 FETUB FGF2 GP6 KIR3DL1 GAS6 CTSD CD70 SERPINA7 TNC DLK1 TNFRSF14 REG1A CD93 CXCL10 MMP9 CFHR5 ICAM2 ANG CDH1 TNFSF13B IL6R PLAUR MMP12 CDH5 CRTAM AXL EGFR ARG1 KIT LILRB5 CCL2 CXCL11 AOC3

Column: mmc1.docx-1-Assay
Caption: Supplementary Tables S1–S5
Genes (17): ITGAM IL33 ADGRG1 GNLY REG3A DEFA1 IL4 FAP IL5 IL13 LTBP2 PLA2G7 IL2 CXCL12 PRCP CD28 SPON1
